Gene lists read by software from the paper's tables and supplementary files (Rummagene). Names were converted to human gene symbols, whatever the organism studied; row order is not kept.

Genes (14): TAGLN, SPP1, MRC1, MMP7, PAX5, MPO, ABCG2, VIM, SEMA3A, HOXD13, PDPN, ABCA3, AQP5, FGF10
Column: 41598_2022_Article_12738.nxml--Short_name
Caption: tissue, with some limits (see supplementary methods and discussions). 23 markers + DAPI (Table **1**)  Design and antibodies specificationsCOLL1aSMASM22DESMvWFPanCKMUC5bCD206SPDPAX5AQP5OPNPDPNMMP7NKX2-1/TTF1CD3RAGEMPOHOPABCA3FGF10VIMP-gPBCRP

Paper: PMC9130283
